Paper: PMC6120885
Gene lists read by software from the paper's tables and supplementary files (Rummagene). Names were converted to human gene symbols, whatever the organism studied; row order is not kept.

Column: 41467_2018_6008_MOESM14_ESM.xlsx-TF_Module-Unnamed_2
Caption: following treatment with PLX3397 in basal and activated microglia are reported in Supplementary Data **12**  Supplementary Data 11
Genes (94): SP1, SOX2, CASP8AP2, NRF1, EPAS1, IRF2, EBF1, MAZ, SP7, HES1, RXRA, STAT6, SP2, TRRAP, EP300, E2F1, IRF8, REST, OLIG2, LDB1, YY1, NCOR1, KDM4A, ARX, IRF3, SP3, BACH1, SFMBT1, TFCP2, JUN, NFIC, ZNF143, USF1, TBP, TCF4, IRF1, FOXM1, STAT1, MYC, EGR3, ELF4, TEAD1, ETS1, NPAT, HSF2, OTX2, PRDM5, STAT2, SRF, SPI1, STAT3, E2F4, ARHGAP24, NFYA, ZFX, ETS2, HINFP, KDM5B, ESRRB, DR1, NFKB1, ZIC2, CUX1, CREB1, IRF7, IRF9, SUZ12, RBBP5, DOT1L, HIF1A, HMGA2, EED, PAX6, TFEB, EZH2, KDM6B, MRTFA, ETV4, SMAD3, ESRRA, STAG1, FOXK1, SOX10, SMAD1, TAL1, RUNX2, FLI1, PHC1, EGR1, ELF1, PYGO2, ESRRG, KDM1A, TFE3
